Source: Rummagene, which extracts columns of genes from supplementary tables. Genes are given as human symbols even where the study used another organism, and not in the table's order.

Genes (8): KEAP1, KMT2C, KRAS, MTOR, SMAD4, TP53, XPC, ZNF521
Column: v1.xml-TABLE_1-Sample

Paper: PMC4662640
